Paper: PMC10177091
Source: Rummagene, which extracts columns of genes from supplementary tables. Genes are given as human symbols even where the study used another organism, and not in the table's order.

Column: cancers-15-02440.nxml--CLS_Marker
Caption: demonstrated an inconsistency in survival, with three out of five studies reporting improved outcomes (**Table 2**)  Clinical outcomes of retrospective cohorts that evaluated the prognostic role of CLSs in breast cancerCD68CD40CD163CD206CD32B
Genes (5): CD68, FCGR2B, CD163, MRC1, CD40
